Source: Rummagene, which extracts columns of genes from supplementary tables. Genes are given as human symbols even where the study used another organism, and not in the table's order.

Genes (49): HBB, RHD, KLF1, MMRN1, EPX, LTC4S, MX1, CTSG, AQP1, AHSP, GP1BA, GBP6, MPO, MMP13, NFE2, ACTC1, ERMAP, RHAG, SLC4A1, EIF5B, HEMGN, OASL, DNAH17, HNRNPA2B1, UBA7, MASP1, EPB42, SLC17A7, DNAH8, HAVCR1, RACK1, DEFA4, CA1, RPS27A, S100A8, GNB3, OAS2, IFIT2, RPS21, ITGA2B, KEL, TUBB1, FCN2, S100A9, CAMP, ALAS2, HBA2, PPBP, ELANE
Column: Table_1.DOCX-0-HUMAN
Caption: contrast ±pim(st/SCI), which originally yielded 81 rat genes, 65 human orthologous genes were identified (**Supplementary Table 1**)  Click here for additional data file

Paper: PMC6877476
